Paper: PMC10621649
Source: Rummagene, which extracts columns of genes from supplementary tables. Genes are given as human symbols even where the study used another organism, and not in the table's order.

Column: coaci-23-467.nxml--Gene
Caption: therapy strategies for IEI rely on gene addition using viral gene transfer vectors (Table **1**)  Gene therapies using viral gene additionADAIL2RGDCLRE1CRAG1RAG2WASCYBBNCF1ITGB2FOXP3PRF1UNC13DXIAPSAPBTKAK2
Genes (15): PRF1, AK2, BTK, FOXP3, ITGB2, CYBB, NCF1, DCLRE1C, ADA, XIAP, RAG2, WAS, IL2RG, UNC13D, RAG1
